Paper: PMC12081153
Source: Rummagene, which extracts columns of genes from supplementary tables. Genes are given as human symbols even where the study used another organism, and not in the table's order.

Column: 2736801.f1.docx-0-GeneCards_Symbol
Genes (50): AADAT, AANAT, ACAT1, ACAT2, ACMSD, AFMID, AHR, ALDH1B1, ALDH2, ALDH3A2, ALDH7A1, ALDH8A1, ALDH9A1, AOC1, AOX1, ASMT, CAT, CYP1A1, CYP1A2, CYP1B1, DDC, DLD, ECHS1, EHHADH, GCDH, GOT2, HAAO, HADH, HADHA, IDO1, IDO2, IL4I1, INMT, KMO, KYAT1, KYAT3, KYNU, MAOA, MAOB, OGDH, OGDHL, SLC36A4, SLC3A2, SLC7A5, STAT1, TDO2, TPH1, TPH2, WARS1, WARS2
